Paper: PMC10869278
Source: Rummagene, which extracts columns of genes from supplementary tables. Genes are given as human symbols even where the study used another organism, and not in the table's order.

Column: main.nxml-Table_1-Target
Genes (7): RPL13A, GAPDH, DPT, CAPNS1, TBP, SPRY2, CLU
